Paper: PMC8972743
Gene lists read by software from the paper's tables and supplementary files (Rummagene). Names were converted to human gene symbols, whatever the organism studied; row order is not kept.

Column: 43094_2022_Article_413.nxml--Drug_metabolizing_cascade
Caption: cell line, miRNA27-b and miRNA-378 suppress the expression of cytochrome P450 (CYP) cascade enzymes, CYP**1**  The association of miRNA with the drug metabolising cascadeCYP1B1andCYP2E1CYP7A1CYP24A1, CYP2A3ABCB1ABCB9ABCC1ABCC2, ABCC3 and ABCC6, ABCC4, ABCC5ABCG2
Genes (5): ABCG2 ABCC1 ABCB9 ABCB1 CYP7A1
